Paper: PMC9358964
Source: Rummagene, which extracts columns of genes from supplementary tables. Genes are given as human symbols even where the study used another organism, and not in the table's order.

Column: Table_1.xlsx-Table_S1B-Unnamed_2
Caption: was performed using Gene Ontology ( http://geneontology.org), STRING (https://string-db.org), and DAVID (https://david.ncifcrf.gov) databases ( **Table S1**)  Click here for additional data file
Genes (45): ADAM9, AGRN, ANXA1, ARF6, ARPC1A, ATP1B1, CAPZA1, CAPZB, CD81, CD9, CDH17, CLDN3, CLSTN1, CSRP1, CTNNA1, CTNNB1, DLG1, DPP4, EPHA4, EPHB2, FERMT1, HSP90B1, ITGA2, ITGA6, ITGAV, ITGB4, LAMA5, LAMC1, MFGE8, NCKAP1, NECTIN2, NEO1, NPNT, NT5E, PACSIN2, PLEK2, RAC1, RHOG, SDCBP, SPON1, THBS2, TJP2, TLN2, WASF2, WDR1
